Source: Rummagene, which extracts columns of genes from supplementary tables. Genes are given as human symbols even where the study used another organism, and not in the table's order.

Genes (42): ACTB, CDH1, CELF1, CELF4, EPAS1, ESRP1, ESRP2, GAPDH, HPRT1, KHDRBS1, MAGOH, NOVA1, PRPF40A, PRPF8, PTBP1, RAVER1, RBM17, RBM22, RBM3, RBM45, SF3B1, SFPQ, SND1, SNW1, SOCS2, SRRM1, SRRM4, SRSF1, SRSF10, SRSF2, SRSF3, SRSF4, SRSF5, SRSF6, SRSF9, TCERG1, TIA1, TRA2A, TRA2B, U2AF1, U2AF2, VIM
Column: 40478_2025_2040_MOESM2_ESM.docx-0-Gene

Paper: PMC12205502
